Paper: PMC4978399
Source: Rummagene, which extracts columns of genes from supplementary tables. Genes are given as human symbols even where the study used another organism, and not in the table's order.

Column: pone.0159197.s004.xlsx-Human_72hpi_Q1_genes-ENSEMBL_ID; pone.0159197.s004.xlsx-Human_72hpi_Q1_genes-HGNC_ID
Caption: a type I IFN response. At 24 hpi, nine of the top ten genes (**S3 Table**)  Differentially expressed human genes.List of all human genes at 24 hpi and 72 hpi along with significance (adjusted for multiple testing) and the fold change for each gene from cells infected with each of the two strains. For each quadrant in Fig 3 which had significantly differentially genes in infections with both strains, and which met the fold change cutoff of >2 (shown in red), additional tabs are provided with a list of those genes. Where GO analysis returned enriched GO categories for those genes, this information is also provided in separate tabs.(XLSX)  Click here for additional data file
Genes (267): DLL1 SHFL IFIT1 BIRC3 RPS6KA5 GBP4 MEF2C APOL6 RASGRP3 TCN2 TEC USP18 HSD17B7 STC1 BTN3A3 RAB20 RIMS2 HERC6 VSIG10L CASP10 IDI1 IFI16 APOC1 TYMP TAP1 OAS3 TENT5A RNF213 BST2 H2BC5 RNF19B GMPR EFR3B IFI6 LRRC3 PML MX2 RAET1G MSX1 SNCA PTN TNFSF10 SLC18B1 SEPTIN3 STARD5 RNF122 ADAMTS9 OAS2 GCH1 KIF5C ZCCHC2 PSORS1C1 IFIH1 HLA-F FRRS1 PARP12 APOL1 MDK NMI PRXL2A TMEM140 MLKL UNC93B1 DISC1 TRIM25 MAP2K6 PI4K2B GBP3 JAK2 ISG15 KCNT2 PODXL SOX9 TRADD SLC15A3 EPSTI1 TAP2 HLA-C RIGI SAMD9 TNFSF9 LGALS9 RSAD2 MVD EIF2AK2 TLR3 GRIP2 LIPA IFI44L TREX1 MAP2 THEMIS2 AGBL2 ZNFX1 SAMHD1 TNFAIP6 PRUNE2 HELZ2 IL21R PPM1K CLDN1 LIPG HES4 TNFSF13B BAG1 UBE2L6 TM7SF2 SP110 ACAT2 IFI27 NCF2 STAT2 FABP3 CCDC200 HS3ST3B1 KIF6 SPTBN5 PARP9 H2BC4 IRF1 OGFR GAL3ST4 PAG1 CDKL5 PNPT1 ZNF107 BATF2 BTN3A1 DHX58 RAB43 ARHGAP27 MAFF TLDC2 ABCB1 PDE4D TRIM5 CXCL16 IFI44 GPR37 TRIM21 IFIT5 DTX3L SLC1A3 RET TMEM62 SPP1 PARP14 FZD5 DDX60 ATF3 ACSL5 WARS1 PPM1J SLFN12 CASP1 HPSE C6orf141 SLC25A28 RAD9A CTSS IFITM1 SECTM1 GTPBP1 BRIP1 APOL2 SAMD9L HMGCS1 HLA-E MYD88 LAP3 CD274 IL18BP ANGPTL1 NTN1 FRMD5 SOCS1 CMPK2 GPR180 B3GALNT1 STIMATE LGMN ASPHD2 IL15RA PHF11 GNG5B TMEM229B APOL3 HERC5 EHD4 PLEKHA4 PMAIP1 ISG20 PLAAT4 LGALS3BP TRIM69 B2M H4C8 PLA2G4A TEK AK4 NR4A3 OAS1 TRIM22 HLA-B TRIM38 IFI30 RTP4 LAG3 LRATD2 RGS20 CADPS2 DDX60L BATF3 GALNT3 IFI35 C17orf67 UBA7 PIK3R3 IRF7 SP100 GCA RASGRF2 IFIT2 TRANK1 TMEM106A NR4A2 SCD ACSS2 MASTL H2BC21 CAVIN2 LY6E HES6 ARL9 HMGCR AUTS2 ADRB2 CDK18 EBP XAF1 OASL TDRD7 IFIT3 ENPEP STAT1 APOBEC3G GBP1 FKBP1B TRIM14 PSMB8 SLC37A1 AKAP7 TGFA MX1 PARP10 TMEM171 BLZF1 PSMB9 ETV7 EXOC3L1 NUDCD1 CIMAP1B PCSK9 PLSCR1 RBCK1 FBXO6 MSMO1

Column: pone.0159197.s004.xlsx-Human_72hpi_Q2_genes-ENSEMBL_ID; pone.0159197.s004.xlsx-Human_72hpi_Q2_genes-HGNC_ID
Genes (19): GAP43 PTH1R CLSTN2 HEYL EGR3 ITGB8 LONRF2 HDAC10 CLEC3B COL14A1 CTSF GNA14 NPTX1 ZNF423 SLCO4A1 ALPL ITGB4 DPT EGR2

Column: pone.0159197.s004.xlsx-Human_72hpi_Q3_genes-ENSEMBL_ID; pone.0159197.s004.xlsx-Human_72hpi_Q3_genes-HGNC_ID
Genes (54): PDE3A NEURL1B NYAP1 ADGRG6 KCNAB3 EXTL1 SOCS3 FANCA CXCL12 CISH DIO2 CCDC85A EXO1 NALCN RFLNB PLPP4 ASPM DEPP1 ANKRD18B SLCO2A1 GPATCH11 MYOCD CDCA3 KRT7 ARHGAP33 SPC24 FBN2 PCDHGA11 TIPE1 TOP2A ZFP69B PKMYT1 KIF18B DEPDC1 ITPRIPL1 FLG C21orf58 KRT18 ACO1 TLL1 FAM156B SAMD11 IL27RA CRISPLD2 SDC4 CHTF18 FAM111B ASF1B GOLGA6L4 SERPINB7 TNFRSF11B PDE1A NT5DC2 CPA4

Column: pone.0159197.s004.xlsx-Human_72hpi_Q4_genes-ENSEMBL_ID; pone.0159197.s004.xlsx-Human_72hpi_Q4_genes-HGNC_ID
Genes (17): TRIM55 AOC2 RNFT2 CXCL8 MEI1 HMOX1 RPS17 LDHD GLDN GK ANKRD1 RPS6KL1 GGT5 ARHGDIB PTPRH IL32 CA12
